Gene lists read by software from the paper's tables and supplementary files (Rummagene). Names were converted to human gene symbols, whatever the organism studied; row order is not kept.

Genes (19): ACADSB, SRD5A1, NAT1, PADI2, P4HTM, TSPAN1, SLC16A6, DNALI1, CDH3, SCUBE2, MYB, KRT18, CHAD, DNAJC12, ESR1, PDZK1, EEF1A2, XBP1, TFF1
Column: TSWJ2012-989637.nxml--Breast_cancer
Caption: **Table 2**  Differentially expressed genes identified from rank average meta-analysis of multiple microarray datasetsGenesymbolS100PLAMC2PHLDA2S100A2MSLNWFDC2ITGB6HK2R88990*ANO1MXRA5PLEK2CDC2VCANFERMT1MCOLN3TNFRSF21KYNUTACC3TMC5

Genes (20): LOXL2, ARHGDIB, RALGPS1, PLIN2, SPARC, COL5A2, LDB2, IFITM1, PLAG1, GJA1, VWF, F2R, P4HA1, LOX, ADGRL4, BST2, PPARGC1A, CD70, SCNN1A, DSG2
Column: TSWJ2012-989637.nxml--Unnamed_3

Genes (18): VCAN, HK2, KYNU, PHLDA2, S100P, TACC3, WFDC2, MXRA5, S100A2, LAMC2, MSLN, ANO1, FERMT1, PLEK2, TMC5, TNFRSF21, ITGB6, MCOLN3
Column: TSWJ2012-989637.nxml--Unnamed_6

Paper: PMC3539384
